Source: Rummagene, which extracts columns of genes from supplementary tables. Genes are given as human symbols even where the study used another organism, and not in the table's order.

Genes (1753): PROP1, BRINP3, JPH3, SLIT2, FN1, NBEA, F8, HSPB1, GNG2, ANKRD52, BMP1, CRELD2, SYT17, TCF21, ST8SIA5, JAZF1, PRPH2, ACACB, PLS1, ZNF385A, PCSK5, HOXA2, ATP8B2, PTPRN, EXT1, BMPER, CDIPT, MAD2L1BP, FOXO1, KLF7, PPP1R3D, APOC1, NDRG2, GAMT, SP8, RIMS2, ADGRE3, ADAMTS8, CNTD1, GM2A, SLC68A1, DOK4, CDH11, UNCX, ABCC12, INSYN2B, THNSL1, POLR3GL, PPP1R15B, FRY, TECPR1, SIX6, CCDC142, WNK2, GALR1, ACSF2, ECT2L, TNC, DPP6, HEATR1, ST3GAL4, FRMD4B, NEU3, DDX43, MTHFD1, CD5, HTATIP2, KRT36, CD200, DOC2B, CLMP, OPN3, CHRM2, IRX5, EMX1, ERGIC1, MCF2L, EPHA5, LLGL2, MSX1, IL20RA, FZD9, COL19A1, PTPRT, WT1, GLI1, CD84, LRG1, SOX13, ARHGAP40, MAGI3, IL22RA2, UFSP1, TMX4, SLC6A4, PAH, TFAP2B, F2R, MANSC1, EYA4, IGDCC4, MSX2, CADPS2, AK5, RIN2, MYCL, CNKSR3, TFRC, GPSM2, MYCN, CSF1R, IL20, TMEM79, SV2B, PER1, PHOX2A, DHRS7C, ADRA1D, HIVEP3, KRT13, TRAF3IP3, ADK, WHRN, GPR183, SYP, PTGES3L-AARSD1, ARL4A, NSDHL, MAFK, DISP3, DNAH5, MRM2, IL33R, CCDC191, SLCO4A1, RAB39A, ADAMTS14, ITGA10, OSBPL10, GHSR, CBR1, RADIL, CACNG1, GDF15, PDIA4, PRSS27, MDH1, GPR132, AMT, OSTN, SPTBN4, LTA, IGSF6, ISM1, STC1, HBZ, CLCN5, MYD88, FBN2, SIL1, S100A11, PDZRN4, CTSV, FOXH1, MIP, ASAP3, MUSTN1, GOLIM4, INKA2, MEF2D, STK17A, IRF5, INPP4A, UGT1A1, DYNC1H1, SYT1, CR2, LALBA, SLC4A4, MYL2, AGTRAP, PCDHGA6, OTUB1, MR1, PHF21A, ATP8B1, SLC43A2, SEC24D, FOXQ1, DDC, TPX2, ANXA13, DGKH, ACP5, SLC7A8, CARD10, TRIM45, FABP7, SYT14, NEFM, ARHGAP39, ROBO1, RNF182, EVA1C, ZNF227, PRR18, CCL19, GIN1, BOK, LMO7, EFNA5, DMBX1, TRPM5, TMPRSS7, MYO7A, TMBIM1, C5AR1, DCAF17, MGAT2, PLXND1, DMBT1, CDC42, BORA, CDH5, CFP, RASD2, ADAMTS2, ELFN2, EMP2, IL1RAPL1, SEMA7A, MITF, SLC20A1, THOC2, CXorf65, LRP10, FRMPD2, CLDN6, NOS2, HSPA1L, HSD17B14, ERO1A, SLC1A7, HAPLN2, TLL1, DLGAP1, ISL1, SMARCD3, TMEM38B, SWAP70, CETN1, COQ8A, LRP2BP, TFPT, PGBD4, NBEAL1, CD48, PI16, GPC6, CAPN3, PGGHG, PLXDC2, LRRTM2, RTN2, ZGLP1, PLK2, STMN1, FAM184A, FAM131C, NEB, TMEM200A, CHD2, CDH12, MTURN, OTUD1, UBE2C, NAB1, SEMA5A, ECE2, PLEKHA7, SLC27A2, RAB11FIP4, GCH1, SNAPC2, NOX4, APCDD1, MAPK15, SLC35G1, ID2, JAGN1, EMP3, PCSK9, SERTM1, RRBP1, DHRS3, BCO2, ADTRP, MISP, TPP1, AS3MT, PREX2, TGM1, RERE, ANTXR1, CNTN3, IGF1, LRRC58, CALML4, CCDC88A, CARMIL3, LHX1, CARTPT, COMMD5, ADORA1, LRMDA, TAF15, MYOZ2, PMEL, PTPRQ, LONRF2, FAM184B, AP1S3, RBL2, CROT, LZTS1, GADD45A, AFAP1L1, CARD14, GPX4, TMTC1, SCN4A, B3GNT9, SLC10A2, NOG, MED23, AEBP1, NCKAP1L, STARD13, CBLN1, GAS6, PRDM12, MAGT1, TRPC4, COL20A1, CCSER2, WFDC3, GAL3ST2, RNF223, CYP7A1, ATG16L1, RNH1, IFT46, CACNA1B, PPP1R3A, OGDHL, SYCP1, PRKCE, CRB1, MEDAG, NRG1, NLRP12, RGS9BP, SGSM1, MUC13, PTPRS, PCNX1, CACNA1C, EMB, MYH1, PHLDB1, NBEAL2, NDST1, NR2E3, TPO, CHRNA1, TMEM266, TPST1, PABPC4, MAT2A, ZDHHC2, DRC7, ARF5, PTPN6, PHF1, ELOVL4, IGSF3, BAIAP2L1, ADAMTS10, SHISAL2A, AHDC1, CCR4, THBS3, STC2, CX3CL1, OPRL1, LMTK1, RBP1, RAPGEF4, PAK1, HSF1, MAP3K12, KIF3C, CRACDL, PAX6, ACD, SPARCL1, LRRK1, LOXL4, COX4I1, GNAI2, ACHE, ACAN, EPB41L3, ADRB1, ADAMTSL5, NGFR, SPON2, NR1D2, TTC28, VSIG8, DHRS11, GPR176, IMPG2, CELF2, SCARA3, IMMT, ALCAM, LRRC3B, DCDC2, COL13A1, PDE5A, KCNJ2, ATP1A1, RORA, MKKS, ARMH4, RNF34, BEND6, DDB2, SEMA3F, OTOG, CDC20, RAPGEF5, CEMIP, CA12, GRM3, C22orf23, ARHGAP20, SORL1, PBLD, UGT2A1, SBSPON, COL2A1, TSPAN15, RASSF1, CAMSAP3, SEPTIN5, SAMM50, CRAT, NIBAN2, ATP2B3, TIMP2, ASAH1, SERPINB1, AGTR2, HCN2, SELENOP, ADGRA2, TMEM269, PAX7, CAMSAP2, CP, LDLRAP1, IQSEC1, LFNG, GAS2, MUCL3, FAM43B, RENBP, TACC3, STMN2, CASP5, GPX1, ADORA3, SACS, CCDC88C, CERS1, COL12A1, NPNT, ARHGAP21, SH2B2, TSTD1, ROBO2, ANKRD1, SIGLEC1, ADM2, JAKMIP1, POLR3D, MN1, MYH6, SLC16A7, SHTN1, CMBL, DPYSL2, FGF12, PRRG4, UBE3D, CFAP44, TUBB2B, TENM3, MAP6, FAHD2A, MAPK8IP1, ULK2, MDFI, GALC, ITGB8, MYBPC3, FXYD5, TUBB4B, PANX1, SLC6A6, BAD, GJC1, AKR1A1, COL14A1, DAB2, PPP2R3B, OSGIN2, CAMKK1, MRC2, ARHGEF19, CCP110, SLC2A9, TBX6, SPARC, FKBP10, RNF41, CNDP2, PFKP, KCNQ2, APOH, PLEKHG5, TNFSF8, KSR1, LRRTM4, TRPM1, STYK1, SLC4A11, PCOLCE2, NRCAM, TRIM35, PLEKHF1, SELPLG, MEF2B, LIPH, RAP2A, MT1X, SHANK2, MS4A18, SYNPO2L, ANTXR2, CNTNAP5, EML6, POSTN, KREMEN1, RAB30, CADM1, DIPK2B, LAYN, CDH2, RIMS1, LACC1, MAPK11, COL8A2, ARHGEF9, KLF2, GLA, BNC1, TRO, H3-3A, GCLC, APOL3, LRRK2, PTRH1, TKT, FURIN, WNT7A, ST3GAL1, CXXC4, TMTC2, TMEM35A, STX2, ALDOA, ZNF185, NR4A1, SFRP2, COL7A1, CDCP2, TGFBR3, SPINT1, METRN, SLC12A5, CPNE9, GOLM2, SLC7A9, IFIT1, FKBP1B, RTN4RL2, ARRB1, CTSK, GJB1, IRF6, CA4, GJA8, PARD6A, SLC43A1, RPS17, MTMR1, VIP, BMF, KCNE1, CCDC89, NICOL1, ACOT11, OBSCN, TIAM1, SEMA4G, PEPD, KLF5, NIBAN1, ENKUR, GSTO1, GLIPR1, CEACAM1, RNF144A, FGL2, CST7, CDK2AP1, SPINT2, PCYT1B, CDH7, RSPH1, MEFV, TMEM272, FOSL1, TMEM198, ABCC3, HORMAD1, SLC1A2, FOXN3, TNFSF10, VARS1, CKB, FOXL1, ANKRD44, RASGRP2, SUSD1, FZD8, C1QTNF12, AQP9, RRP8, SCML4, KIF26A, HDAC4, TAB3, B3GNT2, SENP2, RCSD1, LRP2, SEMA6D, GTF2A1L, PDZK1, HMCN1, DNAJC6, JPH1, ARHGAP9, ZNF395, GLMP, CNOT12, SEZ6L, CSF2RA, LINGO1, OPN1SW, PRKAG2, PAX3, TLN2, IRGC, F10, NETO2, ADGRF5, AHNAK, SPRY2, SLITRK4, TFAP2E, DENND2A, CACNG7, DBN1, ITGB3, CNGB1, FAM169A, PARM1, BAIAP3, NCF4, PIP4K2A, LSP1, GMPR, P4HA3, DUSP14, CGN, DIO3, PITRM1, METTL25, PALM, SULT1A1, PRICKLE1, MYO18A, BAG3, MGAT4B, CSMD2, DTNB, LAMA2, HLA-DPA1, B4GALNT3, PRODH2, MAP2K6, NDST2, RPH3A, CHST3, UROC1, ARRDC3, ITGAM, GPR137B, LRRC9, DKK3, KRT73, GREM2, PIGO, ACAP2, NRIP3, ALDH1L2, ATF3, ZMAT3, MEIS1, DEF6, PDGFRB, ERICH6, ABCA12, B3GNT5, CHRNB1, ZNF385B, SGCZ, KCNK9, IGFBP5, ITGA8, TRAK1, DDX19A, PIK3CD, TNFAIP2, CABP7, THBS4, SMAD9, EBF1, FOLR2, HHATL, CBS, ZDBF2, MYO3B, UNC13C, TOM1, ROR1, RFC3, PELI1, UAP1L1, PPFIA3, GHR, TSNAXIP1, CORIN, FKBP14, BICDL2, PLXNA2, MUC5B, PRKAG1, MFAP2, CDC42EP1, LPA, PTGFR, DNAJB11, TSPAN3, DPP4, GRIA3, CANX, LGI3, GNG10, SLC7A7, DCSTAMP, SLC8A3, BCAN, IAH1, MMP13, CORT, LCP2, SLAIN1, ANKFN1, CNTNAP2, SLC26A2, RAB44, FIBIN, PRF1, ZDHHC22, GUCY1B1, AKR1B10, PCDH10, H1-10, PHOSPHO1, HPS4, CERS2, HELT, ITPRIP, RALGPS1, COL5A1, BMP3, ZPLD1, ITGAX, ST8SIA2, KMT5A, SALL3, C1orf232, SLC19A2, PRR5, CNTN1, C8orf74, SH3PXD2A, TBC1D15, PLB1, MSRB3, MAGI2, COL15A1, CALR, PLCD4, ZSWIM4, CMKLR1, SYT11, DAB1, ZNF503, CAVIN2, NPR3, DNAJC3, SLC14A1, CREB3L1, POFUT4, CSF2RB, KCNT1, STRC, PDK2, IFNW1, ZNF335, HSPB7, KRT17, SLC7A6, ABHD4, COPZ1, SNX8, HDC, DLC1, CRY1, SHD, NCEH1, LGR6, XKR8, GRHL1, MXD3, ANGPTL5, MTMR7, LPL, CCSAP, ADGRD1, SLBP, ARHGEF10L, IRX1, FLOT1, EPHB4, ANTKMT, PKD1L2, BSN, LOXL2, CBFB, ROPN1L, ZHX2, RIIAD1, SH3RF3, PEBP1, SYNPO2, PLEKHO1, CCDC30, PRKG1, FKBP5, GPR180, PRTFDC1, ETV1, EDA, RCL1, GRIN2D, ERG, TSPAN4, CD22, DIO2, FAT3, LITAF, DLL1, CLDN11, EFEMP2, TMED3, SEPTIN9, NPR1, SULF2, PLD1, KIF2C, AMPD3, GABRB3, COL6A1, CD276, DPP10, PLA2R1, CKLF, RAB9B, SMPDL3A, CALB1, PITPNM3, VPS13C, MEP1B, KYNU, MEIOC, CLU, HHIP, ANK1, KIRREL1, KAZALD1, AKAP19, PTGFRN, LOX, CTDSPL2, FSCN2, IL2RG, MMP28, COL4A1, ARTN, SLC29A1, TMEM59L, LDB2, MFRP, SERPINE2, SEPTIN2, CDH24, SPINK1, NINJ1, LOXL3, RAMP2, ACOT1, PRLHR, CACNA2D1, CNTFR, BMP2, GSTA1, USP31, TMEM144, MSH3, VEGFA, CPA1, OR2M5, BACE1, CXCL10, TUBA1C, ATP2A2, AIFM3, RNF145, AGMAT, SLC45A1, CDHR1, CPVL, PAPPA2, REEP5, GRK7, SACK1D, FGD1, SLC24A3, TSPAN18, RD3L, PRRT1, GGT1, RNF14, BCR, SAMD9L, GAA, TNFRSF21, NUCB2, DUSP3, DUSP28, GPC5, PCDHGB7, CYP27A1, TMEM236, NKAIN2, PCP2, MMP2, S1PR1, GRIK1, SLC13A1, P4HTM, HOXA5, BEND7, DHDH, ADORA2A, KDELR3, ABHD15, NXPH2, KCP, TP53I11, GRHL3, LIMD1, RNF19B, SEPTIN4, C1QTNF1, BIRC5, FGFRL1, ABHD2, FGFBP2, PPM1H, FKBP15, SPIRE1, RUNDC3B, NBL1, PTPN4, CRISPLD1, CREB3L3, MYORG, PRDM1, COL16A1, HOPX, LTBP4, KLF9, LHCGR, TNFRSF9, PIM3, FAM111A, RHOBTB2, VCAN, SMAD6, SOX9, POR, ARHGAP24, XPNPEP2, RORB, OTOF, TUB, MYADML2, CD300E, DOCK10, MYO10, TBC1D12, PHLDB2, SYT2, RNF215, SYT7, TMEM184A, PROSER2, CDO1, HTRA1, SNAI2, CTNND2, CCDC149, GDF11, GZMB, KIAA1671, MAN1C1, KLHL13, LAMB1, SLC16A13, PLA2G4C, CRELD1, STYXL1, LACTBL1, GRID1, SEMA3A, HACL1, AVPR1A, RAB39B, ZNHIT3, NECTIN3, CYP2J2, SLC6A15, KEAP1, EPDR1, EVL, FSTL4, REELD1, GLRA1, PTX3, SLC6A5, GPR37L1, AURKA, SLC7A11, PDE9A, RAB32, SVOP, FOXA2, PLCG2, MYLK, ITPRID1, SLC66A3, SYPL1, DGKD, CLCN2, ITGA6, MTCL1, CDH10, COL4A6, MTHFD1L, SMTNL2, TOPAZ1, CCDC141, DNAJC12, CSTB, MXRA5, NLRC3, FRMD5, CA9, CALHM4, FLT1, TMEM120B, APOB, SLC25A37, MYO16, KPNA2, HSD17B2, STRBP, UMOD, GSN, TDRD12, ACY3, LRP1, TGM2, UNC13B, GPR12, COL11A1, JAM3, SUSD2, OTP, ANPEP, PCDH1, KHDRBS3, C12orf75, CLNK, APOL1, PIK3AP1, LYPD6B, NODAL, KLHL31, DCX, RHOB, TANC2, SLC12A3, NAGLU, SPI1, MCTP2, SCUBE3, GPX7, HIGD1A, PACS2, INSM1, FTH1, UPP2, PKP2, STAB1, TBX5, OSCP1, SLC51A, ZFAND2B, INS, G2E3, NTRK1, ATP1A3, SELENBP1, MMP14, SLCO2B1, ITGA2B, BAIAP2L2, TRIM16, RASSF8, FBLN2, FGF11, EIF4B, RDH11, CUEDC1, MRC1, ACTA1, PYROXD2, CADM4, PLA2G4A, CDKL5, CXCL2, PODN, HMGB3, GSS, MPP2, ZNF569, GSDME, RSL1D1, RNASEK, HOXC4, SHC3, MAMDC2, LHFPL2, CD44, RAMP1, FLT4, NHSL2, CBX2, MYBL1, KCNN2, FHDC1, THAP2, WNT2B, CTSC, PMM2, SLC12A6, UNC79, NHSL1, CTHRC1, WNT11, TGM5, STX12, BATF3, TRIM2, CD82, KCNN3, DNM1, TJP1, GEM, CENPQ, PDIA6, CEBPA, SDR42E1, PKHD1L1, WASF3, ABRA, BMP5, GLRB, RECK, IL15RA, MANSC4, SORT1, SLC16A6, ADAMTS7, ENPP6, KLHL41, ADAM11, DEPDC7, LIN28A, SLC39A1, RASGEF1B, RHBDF1, PVR, GABBR2, ALDH1A2, B3GAT3, KANSL3, ENDOD1, SPTBN2, ACSL6, SLC35D3, EFNA1, C4B, RBFOX1, BAIAP2, MAP1LC3C, FILIP1L, XKR4, PFKM, NRBF2, HOXB2, CASKIN1, PRIMA1, PSD, CD83, GPX8, FRMD3, SLC2A1, BCAR3, P2RY2, DPF1, HMGA1, CRTAC1, ABI3BP, PRRT3, ELOVL7, GALNT14, ENPP1, L3MBTL3, BDP1, DNLZ, CASZ1, GUCY1A2, LAMA4, FST, KIFC3, DPEP1, PRKG2, PM20D1, NPAS4, GABRR3, MTMR10, ATAD2B, ETHE1, ISLR2, IL1R1, DPYS, LOC102724652, SLC24A4, IDO2, IGFBP6, RXFP3, SOX7, IKZF2, METTL21C, ARSB, CREM, THAP5, HDAC11, LIAT1, CLEC10A, MTCL2, PLOD2, BLNK, GRAMD2A, COL6A3, CPED1, MYOM3, ERC2, FUOM, NME1, NEDD8, SMIM22, ADGRL3, GDNF, ENTREP2, JCAD, CCR9, ELMOD3, ARHGAP44, CBARP, CDC42EP3, COL1A1, TP63, ADCY5, BICC1, EFCC1, GBA3, CKAP2L, CISH, BAHCC1, MKRN1, TOR3A, REEP3, PCGF5, CNTN4, ALPK3, NDP, TGFBR2, MXRA8, EFNB2, TSNARE1, PTPRU, CCNB1, KCNH2, PRSS16, ST18, POMGNT2, MTUS1, TSC22D3, CALD1, GSR, ALOX12, PIR, OCLN, SLC6A9, EEF1A2, CHRNB2, NMUR1, LY9, ACTN2, EXOC3L4, MRAS, PTCHD4, C9, SLC23A2, TAC1, RAPGEF3, CALU, IFIT5, ANGPTL1, GMFG, HOMER1, LRRC18, DDIT4L, TAFA1, BCAM, ADAMTS9, PNCK, PCDH17, COQ4, CDC42EP4, TP53INP2, AOX1, ABCC2, CPNE2, SPATS1, AIFM2, SLC35F3, EIF2B4, CCDC80, SH3KBP1, ANKRD33B, COL28A1, GLB1L2, PLVAP, TAT, CUX2, SDK1, ZNF226, EPB41L4B, HSPG2, KIF23, URB2, RAB15, MAPK4, DNAH7, ACSM3, PICALM, TNFRSF14, LHFPL6, SLAMF9, KITLG, ALDH4A1, DCC, MKNK2, ST14, LRRC40, ADAMTSL2, BCL11A, PACSIN3, DIPK2A, MYH10, THBS1, FAT1, ASPM, LZTS2, LIPA, NFKBID, LPAR6, BTG3, ENDOU, PI4KA, COL21A1, NHS, EXT2, CYFIP2, DMTN, INKA1, ZNRF1, CLEC4E, SDK2, IGFBP1, LMF2, DNAH11, SGCG, NTN1, ADM, DLG4, NGF, KLHL40, TACC2, NAV2, ADRA1A, PKNOX2, MUC5AC, LPAR5, CLEC1B, EVA1B, ABCC1, DPYSL3, PRKCD, HERC1, AQP3, STK24, NDRG1, FBLN5, IRS1, DYRK4, ZNF24, TMEM117, PLPP3, PTPRN2, PHKB, BSCL2, NAV3, ARID4B, PHLPP2, FMO4, IGFBP7, GPR174, FAM219A, OGT, ARSI, RGS11, CDH23, STXBP1, FMOD, ABCB1, MCC, PRSS56, APBB3, GTPBP2, GCLM, FRRS1, UPK3B, TOMM40L, EFCAB11, ANKRD34B, BRINP1, FOXRED2, PDGFRA, FAM117B, NALF2, SCN4B, SHANK1, P2RX3, ADGRA3, FOXP3, PDE6G, FIGNL2, TESC, ITPR3, THSD7A, COL6A2, SHOX2, LRRC4B, ASAP2, NR1D1, LCAT, TRIM69, GDPD3, FGA, MYLK3, MDH1B, ACSS3, RIPOR3, WNT4, IL17RD, SASH3, PHC2, SLIT1, RAB34, TRIM36, ADAM10, BMERB1, CABLES1, GALNT3, SERPINI1, ZNF234, HTR3A, TRHR, DRD2, SYN3, MFSD2A, CHST2, IQCJ-SCHIP1, SLC5A6, DAPK2, QRICH2, POLR2E, PCDHA2, CCN2, C1QTNF7, FXYD2, ZIC1, KCNN1, MEGF6, NIM1K, HES1, MAP1B, LRRC75A, ADAM19, SERGEF, KCTD9, FCRL5, PSAP, KCNA3, RASL11A, NCF2, A2ML1, BRF1, LIMCH1, ZDHHC18, ATRAID, CRYGN, BAAT, CD93, ANK2, RAB11FIP5, VCAM1, MCF2, PALD1, ARID5A, SHH, CLIC2, SEMA4B, HASPIN, IGSF5, C18orf21, RAB11B, MGST1, PIANP, ARID3B, TEAD1, SAXO6, MMP15, KIAA1549, GALT, GRIN3B, FAM222A, CARF, PAPPA, RGP1, SYNE2, MAP3K14, SLC26A5, DAAM2, ITGA11, TTLL7, ZBTB47, NXPE3, PCDHAC2, UMAD1, GPX3, EPHA4, HSD11B1L, PREX1, STXBP5, GBA2, ECHDC2, RBPMS2, PTCH2, SLC7A5, GREB1L, IFNA4, EMC7, CRABP2, FAM186A, MID2, LGI2, MAOA, ADA2, CD34, SYNM, PPP3CA, LAMB4, CD99L2, LRTM2, OLFM1, SFXN5, CACNA1A, TEX9, SAA1, UNC5B, IL16, LMBR1L, NEURL3, GMPR2, CTSG, KDM6B, RGS2, GPR61, EDN1, PIM1, CCDC17, RHBDL1, RDH13, SLC27A1, PYCR2, TNNC1, COL5A2, KALRN, REEP2, STARD10, TLR9, SLC45A4, TRMT61A, NR2F1, BMPR1B, ATRNL1, AMY2B, SINHCAF, RCAN1, TMPRSS6, IRAG1, NFIL3, CDCA3, B3GALT9, GATD3, PGR, THPO, EEIG1, CADM2, KIF13B, ERRFI1, TTN, SFT2D2, LTBP1, FAM20A, TFAP2C, SLC2A10, HDAC9, SLC18B1, SEMA5B, MAP7D2, HOMER3, ARHGAP45, EOGT, MAP3K20, TSPAN33, URGCP, C1orf116, EDN2, EFHC2, GRIK2, HEBP2, SPATA13, MELTF, TNNI2, SNTG1, SHROOM4, NRP2, GIPR, ECRG4, ZNF821, ALX4, FSTL1, COL18A1, OGN, GRN, KLHL23, LHX5
Column: 12864_2024_10566_MOESM6_ESM.xlsx-Table_S4_-_DEGs_KOvsWT_IFN-Unnamed_3

Genes (216): STC1, ITGAM, LAMA2, MMP16, COL6A1, NRCAM, LUM, COL18A1, ADAMTS2, CDH11, IGFBP5, SLC23A2, KAZALD1, CEACAM5, DPEP1, RHOB, COL8A2, PCDH10, CNTN3, ADAM12, NLRP12, ADAMTS8, THBS1, NFASC, NAB2, ITGA11, COL7A1, PCDHA2, IGFBP7, CD34, NTN1, ADAMTS14, MAGI3, SPINT1, STK17A, COL24A1, EMP3, ADAMTS9, ANOS1, NECTIN3, TGFBR2, ITGA9, PIM1, ZFP36L1, BCAN, CLDN19, DCC, ADAMTS7, RASSF6, CADM2, AXIN1, IMPG2, LGALS3BP, BMP5, PTPRS, CTNND2, PCDHAC2, LOXL3, VCAN, TMEM119, ACTN2, MRC2, BMP3, CTHRC1, ZNF385A, PHOSPHO1, CTSV, ITGA8, CTSC, CA4, TLN2, SEMA5A, COL1A1, PCDHGA6, SEPTIN4, FN1, ZMAT3, PCDH18, DAB2, SP7, SFRP2, CDON, KITLG, CCN2, EVA1A, DDR2, FOXO1, VCAM1, LOX, FOLR2, DAPK2, RECK, LAMB4, ALDH1L2, CASR, SHMT2, MTHFD2, MYOC, TRIM69, ITGB8, ITGA6, TLL1, MXRA8, LOXL4, EFS, LALBA, CCDC80, SNAI2, MTHFD1L, PDGFRA, OGT, PCDH1, CA12, CCL4, PAX3, CREB3L1, EMILIN1, SIGLEC14, CDH2, G2E3, ITGAX, EXT1, MECOM, PRPH2, THBS3, BMF, CSF1, HAPLN1, ITGB4, COL21A1, COL5A2, EMB, CX3CL1, MMP2, ITGA10, COL4A6, EPHA4, CADM1, MX1, MAP2K6, WNT11, CADM4, THBS4, BCAM, JCAD, CNTNAP2, CDHR1, STAB2, LOXL2, HES1, SORT1, COL2A1, COL12A1, DPP4, BMP1, COL5A1, MYH10, JAM3, CD22, BAD, FKBP10, RRBP1, SH3KBP1, ATP2A2, PRICKLE1, COL4A1, COL20A1, TNFRSF9, MYO18A, COL13A1, LY9, MGP, TRIM39, CNTN1, EFNB2, CCDC141, TP53INP2, COL16A1, MYBPC3, MAT2A, FURIN, PTPRT, TNC, SEMA3A, ARVCF, NRP2, SPON2, COL28A1, PROP1, POSTN, MUSTN1, ROBO1, CLDN6, COL6A2, PCDHGB7, IFI27, PIM3, LTA, CA9, HAS1, PTX3, S1PR1, LAMB1, CD99L2, MMP14, TNFRSF21, OBSCN, COL6A3, SLC7A11, TRIM35, CDHR5, ALCAM, EMP2, COL11A1, THBS2, CNTN4
Column: 12864_2024_10566_MOESM12_ESM.xlsx-Table_S6_-_KOvsWT_Ctrl-Unnamed_6

Genes (247): ZMAT3, SYT17, ATP2A2, LOXL3, ANK1, FLT4, DOK4, JAM3, MRC2, CADM1, TRIM35, UNC13B, GLI1, STX2, RHOB, NDST1, NR4A1, MYBPC3, NRCAM, PCDHGB7, CTSK, IGFBP7, TLL1, CTSV, NECTIN3, CLDN6, CTNND2, PIM1, COL5A1, TP53INP2, ITGA6, TNFAIP2, ITGA11, COL2A1, IGFBP5, CCN2, FGFRL1, NPNT, COL4A1, THBS1, MANSC4, BCAM, LAMB1, CDHR1, BAIAP3, ITGAX, BCAN, SYT7, SLC23A2, VCAN, TNFRSF9, ADRA1A, TNFRSF21, MAPK11, CNTNAP5, GADD45A, MMP2, COL5A2, COL12A1, BMP1, COL14A1, CLDN11, DAPK2, GAS2, FURIN, CNTNAP2, COL21A1, PIM3, JCAD, COL6A2, LY9, ALCAM, LAMB4, ZNF385A, DPP4, DPF1, COL15A1, SEPTIN4, HES1, TNC, STAB1, ITGB3, NRP2, BAD, HAPLN2, TRIM69, NTN1, CREB3L1, COL6A3, LOXL2, OBSCN, COL8A2, TNFSF10, ACHE, PRICKLE1, EFNB2, MMP15, ACD, KREMEN1, PCDHGA6, ADAMTS2, CADPS2, ROR1, ADORA2A, BMP5, BMF, DOC2B, FLT1, DAB2, ROBO2, CEACAM1, FN1, POSTN, ITGB8, FKBP10, KAZALD1, COL13A1, PCSK9, THBS4, F2R, OGT, PCDHA2, LOXL4, CX3CL1, NINJ1, FSTL1, PROP1, LGI3, FAT1, CNTN1, CCDC141, EMP3, COL4A6, EFNA1, RPH3A, PTX3, EXOC3L4, MAP2K6, ADAMTS8, LAMA2, LALBA, TFPT, COL19A1, ITGAM, PCDHAC2, THPO, SEMA3A, PRKCD, EXT1, FBN2, NOG, NTRK1, SNAI2, PCDH1, ACAN, CCDC80, ADAMTS9, MSX2, CD44, PRF1, IMPG2, SEMA5A, RIMS2, PTPRT, SPINT1, TGFBR2, FOXO1, COL20A1, C1QTNF1, RIMS1, SPON2, CADM4, BMP3, CDH2, PCDH10, H3-3A, COL28A1, COL7A1, PRPH2, COL1A1, SFRP2, PAK1, CD99L2, LOX, ACTN2, CNTN4, WNT7A, ITGA2B, COL16A1, MXRA8, EMP2, S1PR1, KITLG, THBS3, LAMA4, PCDH17, RECK, PTPRU, NLRP12, WNT11, FOLR2, MMP14, PTPRS, EPB41L3, ADAMTS7, PDGFRA, SELPLG, DPEP1, ITGA8, MYO18A, CD22, ADRA1D, COL11A1, ITGA10, BMPR1B, EPHA4, DCC, EPHB4, COL18A1, ALX4, MAGI3, COL6A1, SLC7A11, CTSC, CD34, CDH11, ROBO1, FSTL4, CNTN3, RRBP1, GPR37L1, EMB, VCAM1, NPR3, PRKCE, STK17A, CADM2, TLN2, PACS2, KSR1, CTHRC1, ADAMTS14, FST, HDAC4, BCAR3, IGFBP6, MYH10
Column: 12864_2024_10566_MOESM12_ESM.xlsx-Table_S7_-_KOvsWT_IFN-Unnamed_6

Genes (120): ITGA9, ITGB3, COL12A1, IGFBP5, BMF, BMP1, CTHRC1, ZNF385A, SP7, MECOM, LOXL2, PIM1, COL24A1, MYO18A, ITGA11, COL13A1, LOXL4, COL6A1, RECK, COL8A2, LTA, MMP14, SNAI2, EVA1A, COL5A1, COL2A1, TRIM35, MAPK11, TP53INP2, PROP1, MMP16, SEPTIN4, PDGFRA, SH3KBP1, PIM3, ADAMTS8, GLI1, CREB3L1, KAZALD1, MX1, TMEM119, SEMA3A, DCC, OGT, MRC2, CCDC80, FKBP10, AXIN1, COL19A1, TRIM39, LOXL3, DPEP1, FOXO1, STK17A, TNFRSF21, COL5A2, TNFRSF9, COL20A1, NTN1, DDR2, G2E3, MYOC, PRICKLE1, EXT1, SFRP2, CADM1, RASSF6, CEACAM5, THBS1, VCAN, EMP2, MMP15, NLRP12, ADAMTS14, COL16A1, ZFP36L1, MSX2, SPINT1, ADAMTS7, COL18A1, COL1A1, LALBA, POSTN, TLL1, TGFBR2, LUM, ADAMTS2, BMPR1B, COL4A1, PAX3, COL21A1, BMP3, COL14A1, IFI27, CTSC, COL7A1, PTX3, MANSC4, ADAMTS9, DAPK2, IMPG2, ZMAT3, LOX, H3-3A, MMP2, NOG, DAB2, RRBP1, CTSV, MAGI3, COL15A1, COL11A1, FURIN, EMP3, ITGAX, MAP2K6, TRIM69, CASR, BAD, WNT11
Column: 12864_2024_10566_MOESM12_ESM.xlsx-Table_S8_-_KOvsWT_Ctrl_IFN-Unnamed_6

Genes (130): KITLG, COL18A1, ITGA10, SLC7A11, SIGLEC14, ROBO2, COL1A1, NRCAM, EMB, CNTN4, STAB2, COL15A1, CX3CL1, CCN2, NINJ1, DPP4, THBS3, NPNT, CCL4, CNTN3, CCDC141, CNTNAP5, EMP2, S1PR1, COL28A1, ITGB3, MYBPC3, LAMA4, PRPH2, PTPRU, BCAM, ITGAM, CDH2, ITGA2B, FOLR2, PTPRT, IGFBP7, VCAN, FAT1, ALCAM, COL4A6, PCDH17, EPHB4, CNTNAP2, ACAN, COL12A1, THBS4, ACTN2, THBS2, THBS1, ACHE, PCDH1, PCDH10, ITGA9, LY9, POSTN, HES1, JCAD, HAPLN1, PTPRS, COL5A1, RHOB, VCAM1, SLC23A2, CADM4, HAS1, ITGB4, ATP2A2, SELPLG, ARVCF, ANOS1, COL7A1, PCDHA2, CD44, PCDH18, CD34, HAPLN2, CNTN1, MYH10, BCAN, PCDHAC2, FN1, EPHA4, LGALS3BP, NECTIN3, COL6A2, EFS, CADM2, CDH11, CLDN6, DDR2, ITGA8, COL6A3, COL16A1, CD99L2, LAMB1, LAMA2, CLDN11, ITGAX, PCDHGB7, EMILIN1, CTNND2, JAM3, CDON, PCDHGA6, NFASC, ROBO1, OBSCN, CLDN19, LOXL2, STAB1, TNC, ADAM12, MXRA8, CEACAM1, COL6A1, LAMB4, SEMA5A, TLN2, NRP2, SPON2, EFNB2, PRKCE, ITGA11, CDHR5, CDHR1, ITGB8, CD22, ITGA6, COL19A1
Column: 12864_2024_10566_MOESM12_ESM.xlsx-Table_S9_-_KOvWT_C_IFN_common-Unnamed_6; 12864_2024_10566_MOESM12_ESM.xlsx-Table_S9_-_KOvWT_C_IFN_common-Unnamed_7; 12864_2024_10566_MOESM12_ESM.xlsx-Table_S9_-_KOvWT_C_IFN_common-Unnamed_8

Genes (23): NOD1, NLRP3, ADORA2A, NFKBIA, IL34, NLRP12, TNIP1, CD44, SEMA7A, MEFV, FOXP3, CYLD, TRAF3IP2, CD40, NLRC3, ADM, KLF4, NLRC4, IL1R1, TRAF3, NFKB2, UMOD, ASH1L
Column: 12864_2024_10566_MOESM12_ESM.xlsx-Table_S10_-_CvsIFN_KO_only-Unnamed_6; 12864_2024_10566_MOESM12_ESM.xlsx-Table_S11_-_CvsIFN_KO_only-Unnamed_8

Paper: PMC11218377 (part 2 of 2)
